Paper: PMC8755842
Source: Rummagene, which extracts columns of genes from supplementary tables. Genes are given as human symbols even where the study used another organism, and not in the table's order.

Column: 41419_2022_4507_MOESM3_ESM.xlsx-top20genesPerCluster_wilcox-Unnamed_6
Caption: (DEG) per cluster, which are differentially expressed compared to all other clusters (Supplementary Table **1**)  Supplementary Table 1
Genes (158): ACTB, ALOX5AP, ANXA4, AP1S2, APLP2, APOC1, APOC2, APOE, AQP3, ARL4C, ATF5, ATP2B1, ATP6AP2, C1QA, C1QC, C3, CCL13, CCL2, CCL22, CCL4, CCND1, CD14, CD163, CD1C, CD74, CD9, CEBPD, CHI3L1, CHIT1, CKLF, CLEC10A, CLEC5A, CLEC7A, COX5B, CPVL, CRABP2, CRIP1, CSF1, CSF1R, CST3, CTSC, CTSD, CTSK, CYB5A, CYBA, DCSTAMP, EMP3, F13A1, FABP4, FABP5, FAM20A, FBP1, FCGR2B, FCGRT, FCN1, FDX1, FN1, FOLR2, FUCA1, GAL, GLA, GPNMB, HAMP, HLA-DPA1, HLA-DPB1, HLA-DQA1, HLA-DQB1, HLA-DRA, HLA-DRB1, HNRNPH1, HPGD, HPGDS, HSP90B1, HSPA5, IFI30, IGF1, IL1R2, IL1RN, KCTD12, LACC1, LCP1, LGALS3, LGMN, LPL, LRPAP1, LST1, LY6E, LYZ, MAF, MARCKS, MARCO, MCEMP1, METTL9, MFSD12, MGST3, MIF, MMP7, MNDA, MPEG1, MRC1, MS4A6A, MS4A7, MT-ATP6, MT-CO1, MT-ND1, MT-ND2, MT-ND3, MT-ND4, MT-ND4L, MT-ND5, MT-ND6, NABP1, NAIP, NCAPH, NDRG1, NMB, NRGN, NUCB2, NUPR1, OSBPL8, PABPC1, PDIA3, PLA2G7, PLEC, PTGDS, RB1, RCAN1, RETN, RNASE1, S100A10, S100A4, S100A8, S100A9, S100B, SCD, SDC2, SELENOP, SLAMF9, SLC11A1, SLC2A3, SLC40A1, SLC8A1, SPON2, SPP1, SRD5A3, SSR3, STAB1, TFRC, TGFBI, TIMP3, TM4SF19, TNNT1, TREM2, UCP2, VCAN, VIM, VSIG4, YWHAH

Column: 41419_2022_4507_MOESM1_ESM.docx-1-Key_TF
Caption: To explore the role of CaSR in the differentiation of calcium-macrophages, a CaSR-deficient monocytic THP-**1**  Supplementary Data
Genes (12): EGR1, ETS1, JUN, MYC, NFKB1, RELA, SP1, SP3, SPI1, STAT1, STAT3, TP53
